Paper: PMC12130170
Source: Rummagene, which extracts columns of genes from supplementary tables. Genes are given as human symbols even where the study used another organism, and not in the table's order.

Column: 432_2025_6232_MOESM1_ESM.docx-6-Unnamed_0
Genes (37): ADSL, AKT1S1, ALDOA, BIRC5, CCNB1, CCNE1, CD44, CHEK1, COX5A, CUL4B, CYCS, DUSP14, DUSP7, EGFR, ENO1, ERCC2, G6PD, GAPDH, GPI, HIF1A, HK1, IMPDH1, LDHA, LDHB, PAICS, PCK2, PDHA1, PGK2, PKM, PLK1, PRPS1, PSMD12, RAD51, SLC2A1, TP53, VDAC1, ZC3HC1

Column: 432_2025_6232_MOESM1_ESM.docx-7-Gene
Genes (17): BIRC5, BRCA1, BRCA2, CCNE1, CD44, CUL4B, EGFR, ERCC1, ERCC2, G6PD, HIF1A, PDHA1, PLK1, PTEN, RAD51, SLC2A1, TP53

Column: 432_2025_6232_MOESM1_ESM.docx-8-Unnamed_0
Genes (41): ADSL, ALDOA, ALDOC, BIRC5, BRCA1, BRCA2, CCNB1, CCNB2, CD28, CD40LG, CDKN2A, CHEK1, CHEK2, COX5A, CUL4B, CYCS, EGFR, ENO1, ERCC1, EZH2, GAPDH, GMPS, GPI, HIF1A, HK1, HK2, IL2, LDHA, MKI67, PCK2, PDK1, PGK1, PIK3CA, PKM, PLK1, PRPS1, RAD51, RRM1, SERPINB5, SLC2A1, XRCC6

Column: 432_2025_6232_MOESM1_ESM.docx-9-Gene
Genes (15): BIRC5, BRCA1, BRCA2, CCNB2, CDKN2A, CHEK2, CUL4B, EGFR, ERCC1, ERCC2, EZH2, HIF1A, HK2, RAD51, SLC2A1
